Paper: PMC4628764
Source: Rummagene, which extracts columns of genes from supplementary tables. Genes are given as human symbols even where the study used another organism, and not in the table's order.

Column: BMRI2015-278536.nxml--Gene
Caption: synthesis (mitochondrial DNA, PUS1, YARS2, TRNT1, and SLC19A2) (described in [20, 66, 67, 69–72]) (**Table 1**)  Genetic features of congenital sideroblastic anemiasALAS2ABCB7GLRX5SLC25A38STEAP3MitochondrialSLC19A2PUS1YARS2TRNT1
Genes (9): STEAP3 ABCB7 ALAS2 TRNT1 SLC25A38 PUS1 GLRX5 SLC19A2 YARS2
